Paper: PMC5008255
Source: Rummagene, which extracts columns of genes from supplementary tables. Genes are given as human symbols even where the study used another organism, and not in the table's order.

Column: v1.xml-TABLE_II-Gene
Genes (5): MSH2, DNMT1, DNMT3A, MLH1, DNMT3B
